Gene lists read by software from the paper's tables and supplementary files (Rummagene). Names were converted to human gene symbols, whatever the organism studied; row order is not kept.

Genes (161): RAB20 IFNG FADS2 SLC16A3 ETV7 PLEK MFHAS1 KLK14 HKDC1 TNFAIP3 GPR84 APLN KLHDC7B LDHB CDCA2 ONECUT2 TCHHL1 LAG3 ADGRE2 PBK SLC7A11 CDKN2A CSF3 ADGRE1 DEPDC1B CTSB IL4I1 MME PDE4B CSMD3 CALB1 ACAN FBN2 EHD1 TMEM158 TUBB PDCD1LG2 SH2D2A EGFL6 RP1 IGFBP3 ESM1 SAMSN1 IL33R CD300E SEMA3A MOCOS SOCS1 F2RL2 CD300A NRG1 RAG1 GLDC FHAD1 GZMB COL22A1 CASP5 PSRC1 EXOC3L1 CCR1 SMTN FBXO2 LAMP5 KIF18A ADA CXCL11 SPRED3 CHST1 WFDC12 IL1A CD80 GNLY SLAMF7 GTSE1 LRRC15 RGS20 ABCA13 RPL39L SRGN ADGRG3 SACK1A AKAP5 ENO2 RAC2 PGF H2AC4 PAEP H2AC15 IL2RA COL11A1 TFPI2 DSCAM APOBEC3A MAGEA10 HSD17B6 SLC2A3 NLRP3 SALL4 NFE2L3 PRF1 SECTM1 TNFRSF4 SEMA6B PLAT STC1 GBP5 TOR4A NELL2 TDRD5 TNFRSF9 PCDH17 SPINK6 CCL13 IL1B STEAP1B ANGPT2 ADAMTS4 TYMP MEFV CCL3L3 FFAR2 CXCL10 MAGEA1 RIN1 CPS1 TNFRSF18 ADTRP SLC39A6 BCL2A1 IFIT2 LAMP3 KANK4 TNIP3 SAGE1 STARD4 CD274 TACC3 FCER1G CHIT1 ADAM8 TNFRSF10B H2BC11 ABCA4 C5AR1 PSPH ADM CXCL8 NFKBIE LCE2C CCL24 BUB1 POTEF MTFR1 TUSC3 DKK1 ARSJ CXCL2 HLA-B PROK2 TNFSF18 ATP6V1C1
Column: mmc4.docx-0-

Paper: PMC13634435
